Source: Rummagene, which extracts columns of genes from supplementary tables. Genes are given as human symbols even where the study used another organism, and not in the table's order.

Genes (7): IL4, GAPDH, CCL2, IL2, VAMP3, IL13, IL6
Column: DataSheet_1.docx-1-Primer
Caption: sets used for the construction of GFP-tagged CD63 and RFP-tagged VAMP3 are listed in **Supplementary Table 1**  Click here for additional data file

Paper: PMC9388853
